Paper: PMC10621644
Source: Rummagene, which extracts columns of genes from supplementary tables. Genes are given as human symbols even where the study used another organism, and not in the table's order.

Column: coaci-23-478.nxml--Associated_genes
Caption: ‘atopy’ AND ‘inborn errors of immunity’ in PubMed, considering articles published between 1 January **2**  Atopy as a manifestation of IEIFLGSPINK5CDSNDSG1DSPsIgA deficiencyNEMOWASWIPDOCK8STK4NCKAP1L deficiencyARPC1BMSNLess than 10 reported cases to dateCARD11BCL10MALT1CARML2ZAP70LATRLTPR deficiencyIL6RAIL6STSTAT3ZNF341IL21RLess than 10 reported cases to dateTGFBR1/2 (Loeys – Dietz syndrome)ERBB21P (ERBIN deficiency)One case/kindred been reported to dateSTAT5BSTAT5B GOFPIK3CGLess than 10 reported cases to dateJAK1 (GOF)One case/kindred been reported to dateTYK2OTULINLess than 10 reported cases to dateSYKLess than 10 reported cases to dateFOXP3IL2RAIKZF1Less than 10 reported cases to dateIL2RB (CD122 deficiency)5 kindredsPLCG2NLRP3PAX1Less than 10 reported cases to dateEXTL3Less than 10 reported cases to dateFOXN122q11 deletion syndromeMultiple genes presenting as Omenn syndrome, such as RAG1/2, ADA, LIG4, ZAP70, etc.BCL11BMAN2B2One case/kindred reported to datePGM3PEPD (prolidase deficiency)
Genes (36): ARPC1B BCL10 BCL11B CARD11 CDSN DOCK8 DSP EXTL3 FOXN1 FOXP3 IKBKG IKZF1 IL21R IL2RA IL6R IL6ST LAT MALT1 MAN2B2 MSN NLRP3 OTULIN PAX1 PGM3 PIK3CG PLCG2 SPINK5 STAT3 STAT5B STK4 SYK TYK2 WAS WIPF1 ZAP70 ZNF341
